Gene lists read by software from the paper's tables and supplementary files (Rummagene). Names were converted to human gene symbols, whatever the organism studied; row order is not kept.

Genes (9): BDNF, CCL2, EGF, FGF2, HGF, IGF1, IL10, KITLG, VEGFA
Column: mmr-12-01-0020.pdf-0-Unnamed_0

Paper: PMC4438972
